Paper: PMC11654156
Source: Rummagene, which extracts columns of genes from supplementary tables. Genes are given as human symbols even where the study used another organism, and not in the table's order.

Column: 12882_2024_3871_MOESM1_ESM.docx-0-Gene
Genes (92): ABCB1, ABCC2, ABCC5, ABCG2, ADAMTS9, ADIPOQ, AGT, AGTR1, ATF6, BANK1, BCL2, CARD8, CAT, CCL5, CDKAL1, COMT, CYBA, CYP24A1, CYP2C19, CYP3A4, CYP3A5, CYP4F2, CYP7A1, EPO, ETS1, FTO, GCK, GCKR, HHEX, HNF1B, IFNG, IFNL4, IGF2BP2, IL10, IL12B, IL17A, IL17F, IL17RA, IL17RB, IL18, IL1B, IL2, IL25, IL6, IL6R, IL7R, IRF2, IRF5, IRS1, ITGAM, JAK2, JAZF1, KCNQ1, LEP, MMP2, MMP7, MPO, MTOR, NFKBIA, NLRP3, PADI4, PPARA, PPARG, PPARGC1A, PTPN22, SETD2, SLC2A2, SLC30A8, SLCO1B1, SLCO1B3, SLCO2B1, STAT1, STAT3, STAT4, TBX1, TCF7L2, TGFB1, TIRAP, TLR1, TLR5, TLR6, TLR9, TNF, TNFAIP3, TNFSF4, TNPO3, TRAF3IP2, TSPAN8, TYK2, VDR, VEGFA, WFS1
